Paper: PMC5629024
Source: Rummagene, which extracts columns of genes from supplementary tables. Genes are given as human symbols even where the study used another organism, and not in the table's order.

Column: elife-30883-fig3-data1.xlsx-DEGs-Unnamed_1
Caption: in WT CD4+ T cells compared to Myd88−/−CD4+ T cells (Figure 3B). Table 1 (**Figure 3—source data 1**)  Table 1. Differential expressed genes between WT and Myd88−/− CD4+ T cells sorted from infected BM-mixed chimeras
Genes (1116): AASDHPPT, ABCA6, ABCC1, ABCC10, ABCE1, ABHD12, ABHD8, ABI3BP, ABO, ABR, ACAD8, ACOXL, ACSL4, ACSS2, ACTN4, ACTR3, ACVR1C, ADAM32, ADAMTS16, ADAMTSL5, ADAP2, ADCY4, ADCY7, ADD2, ADK, ADORA3, ADPRS, ADRA2B, ADRA2C, AEBP1, AFAP1, AHNAK, AHRR, AICDA, AIFM2, AIRE, AKAP10, ALDH4A1, ALDH5A1, ALDH9A1, ALK, ALOXE3, ALX4, AMHR2, AMPH, ANKMY1, ANKRA2, ANKRD17, ANKRD27, ANKRD34A, ANKRD54, ANKS6, ANTXR1, ANXA2, AP1M2, APOA1, APOBEC1, AQP8, ARAP1, ARF3, ARF4, ARF6, ARFGAP2, ARHGAP10, ARHGAP8, ARHGEF6, ARL16, ARL9, ARMCX6, ARPC1B, ARPC5, ARRB1, ARSB, ARSI, ARTN, ARX, ASB17, ASB3, ASB4, ASB6, ASIC3, ATG10, ATP1B1, ATP1B3, ATP2A3, ATP2B3, ATP2B4, ATP2C1, ATXN10, ATXN3, B2M, B3GALNT1, B3GALNT2, B3GNT5, BAG1, BCAR3, BCKDK, BCL11B, BCL2L11, BCL6, BCO2, BET1, BFAR, BHLHE40, BLM, BMP3, BMPR1B, BPHL, BRCA2, BRIX1, BRWD1, BSDC1, BTG1, BTG3, BUB3, C1QC, C6, CACNA1C, CADM3, CALR, CAMK2D, CAMSAP2, CAPN2, CAPZB, CARHSP1, CARMIL2, CARS1, CASKIN2, CAV2, CBLL1, CBLN3, CBX7, CCDC27, CCDC66, CCDC9, CCDC93, CCKAR, CCL20, CCL25, CCL3, CCL4, CCL5, CCNB1, CCNG1, CCR5, CCT6A, CD200R1L, CD27, CD300E, CD300LB, CD33, CD79B, CD83, CDC7, CDKL2, CDKN1C, CDSN, CDYL, CELSR3, CEMIP2, CEND1, CENPA, CENPB, CENPL, CERS6, CFC1, CHCHD10, CHMP2A, CHRM3, CHRNA1, CHRNB3, CHST2, CKAP5, CKMT2, CKS1B, CLCC1, CLCN7, CLDND1, CLEC1A, CLEC7A, CLIC4, CLIC6, CLK4, CLOCK, CLRN1, CMA1, CMTM5, CNDP2, CNGA2, CNGA4, CNNM3, CNPY3, COL4A2, COL4A6, COL9A1, COMMD4, CORO1A, CORO1B, COX7A1, COX7A2, COX7B2, CPLX3, CPSF1, CRACR2A, CREB3L4, CRIPTO, CRISP2, CRYBG3, CRYZ, CSF1, CSF3R, CSPG4, CTPS1, CTR9, CTSC, CTSD, CTSE, CUTC, CXCL11, CYBA, CYCS, CYFIP2, CYP39A1, DAB2, DAP, DAPK2, DAZL, DBF4, DBI, DBT, DCP1A, DCUN1D5, DDB2, DDI2, DDX17, DDX27, DDX39A, DDX5, DDX51, DDX6, DENND2B, DENND5B, DEPDC1, DERL1, DGCR2, DGKK, DHCR24, DHRS7B, DLG2, DLX2, DMAP1, DNAJB6, DNAJC15, DNAJC5G, DNAJC6, DNASE1L3, DNM3, DNMT3A, DNTTIP2, DOCK9, DPH3, DPPA4, DPY30, DPYD, DPYSL3, DRC8, DRG2, DSG2, DST, EBAG9, EBP, EBPL, ECHDC1, EDA, EDAR, EEF1E1, EGFL8, EGR1, EHD3, EIF2B1, EIF3M, EIF4EBP1, EIF4EBP2, ELAC2, ELAVL2, ELFN2, ELL2, ELMO1, ELMOD2, EMB, EMC3, EMC8, EMP1, ENAM, ENSA, ENTPD1, EPHA1, EPHA3, EPHA4, EPHX4, ERCC5, ERRFI1, EXTL2, F2, F2R, F8, FAAH, FABP5, FABP6, FADS6, FAF1, FAF2, FAM163A, FAM168A, FAM168B, FBXL12, FBXO25, FBXO36, FBXO7, FBXO9, FCHO1, FERD3L, FES, FGD5, FGF17, FGF4, FGF6, FIGNL1, FIS1, FJX1, FKBP2, FMR1NB, FN3K, FOS, FOSB, FOXA1, FOXA3, FOXI1, FOXK1, FOXM1, FOXO6, FRAS1, FRMD6, FSHB, FURIN, FXN, FZD2, FZR1, GABRA6, GADD45A, GAL, GALC, GALNT12, GAMT, GAPDH, GAS1, GAS7, GBGT1, GBP1, GCGR, GCNT2, GDAP1L1, GFI1, GHSR, GIMAP7, GIT2, GJA5, GJB1, GLRX, GLYAT, GMCL1, GNPTAB, GOLPH3, GPR153, GPR174, GPR27, GPR6, GPRC5C, GPS2, GRIN1, GRIN2C, GSTA3, GSTP1, GTF3C4, GUCY1A1, GUK1, H2AC20, H2AC7, H2BC12, H2BC15, H3C7, HAVCR2, HBS1L, HCFC1, HCRTR2, HDAC3, HDC, HDGF, HDGFL2, HDGFL3, HEATR5A, HEG1, HELLS, HEPH, HIC1, HIGD1B, HINT1, HIPK4, HMG20A, HMGA1, HMX3, HNRNPA1, HNRNPC, HNRNPH3, HNRNPK, HNRNPM, HOMER1, HOXA1, HOXC9, HOXD12, HPN, HPX, HRC, HSD17B6, HSD3B7, HSP90AA1, HSPB8, HTR1F, HTR2B, HTR4, HYAL4, IARS1, ICA1, ID4, IDI1, IFNAR2, IFNG, IFNGR2, IFNK, IFT140, IFT172, IFT74, IFT81, IGF2R, IL10RA, IL11, IL17RD, IL18R1, IL18RAP, IL20RA, IL7R, ILF3, IMPA1, IMPG2, ING3, INHBA, INPP5F, INTS1, INTS3, INVS, IPO7, IQCC, IRAK2, IRF6, ISLR2, ITGA9, JAK1, JUN, KASH5, KCNAB2, KCNE1, KCNE2, KCNE5, KCNJ6, KCNK5, KCNK9, KCNMB4, KCNQ2, KCTD9, KHDRBS1, KIF15, KLF17, KLHDC4, KLHL13, KLHL2, KLHL30, KLHL32, KLHL5, KLRG1, KMT5A, KMT5B, KREMEN1, KRT5, KRTAP9-1, KRTCAP2, KSR1, KTN1, KYAT1, L3MBTL1, L3MBTL3, LAG3, LAMC3, LASP1, LAT2, LGALS3, LHFPL4, LIPH, LITAF, LMCD1, LMNA, LMNB1, LMNB2, LMO3, LONRF1, LPIN1, LRG1, LRRC49, LRRN3, LSM2, LTBP4, LY6S, LYRM2, MAFK, MAGEA9, MAGEB3, MAGI1, MAGI3, MAL2, MAN1A2, MAN1C1, MANBA, MAPK1, MAPK12, MAPK15, MAPT, MASTL, MATN2, MBOAT2, MBP, MBTPS1, MBTPS2, MCAT, MDFIC, MDGA2, MDN1, ME2, MED11, MED31, METTL15, MGAT5, MGST1, MICU1, MIEF1, MKX, MLYCD, MMRN2, MOB3C, MON1B, MOSPD3, MPC2, MPL, MPP2, MPZL2, MRM2, MRPL12, MRPL33, MRPL51, MRPL55, MRPL9, MRPS22, MRPS25, MSRA, MTA3, MTBP, MTMR11, MTMR9, MTPN, MTRR, MTUS1, MTX1, MYADM, MYB, MYBL1, MYEF2, MYF5, MYG1, MYH11, MYL1, MYL4, MYO15A, MYOG, MYOZ2, MYT1L, NAB1, NABP2, NACA, NAMPT, NAPEPLD, NCALD, NCAM1, NCAPG2, NCOA4, NDRG1, NDUFA6, NDUFA9, NDUFB10, NDUFB8, NDUFS4, NDUFS8, NECAP2, NECTIN3, NEDD9, NELFE, NEU1, NEU3, NF1, NFASC, NFATC2, NFS1, NIBAN1, NIP7, NKG7, NKX2-4, NLGN1, NME3, NME7, NOMO1, NOP10, NOVA2, NPFFR2, NPHS2, NPM1, NPM3, NPNT, NRAP, NRAS, NRIP1, NSMCE2, NTNG2, NUCB1, NUDT4, NUP54, NXNL1, NXT1, OASL, OCIAD2, OGDH, OGT, OOSP1, OPHN1, OPLAH, OR4M1, ORC6, OSBPL3, OSBPL8, OSGEPL1, OSGIN2, OSR1, OTUD7B, OVOL1, OVOL2, P2RY10, P2RY12, P2RY6, PACRG, PAK4, PALS1, PAQR8, PARD3, PARK7, PASK, PBRM1, PCCB, PCDH18, PCDHA9, PCDHB13, PCDHGB5, PCNX2, PCSK1, PCSK1N, PDC, PDCD1LG2, PDCD5, PDE1B, PDE4DIP, PDIA6, PDXP, PECAM1, PECR, PELI1, PEMT, PF4, PFDN5, PFKM, PHACTR1, PHC1, PHF1, PHF12, PHF6, PHF7, PHYH, PIGN, PIK3IP1, PIK3R3, PIP4K2A, PIPOX, PKM, PLA1A, PLA2G12B, PLAGL1, PLEK, PLEKHA4, PLK4, PLOD3, PLTP, PLXDC1, PLXNA4, PNOC, PNPLA8, PNPT1, POGZ, POLB, POLG, POLR1A, POLR1H, POLR2E, POLR3B, POLR3K, POMP, PON3, POPDC3, POR, POU4F2, PPA2, PPHLN1, PPM1F, PPME1, PPP1CB, PPP1R13B, PPP1R1A, PPP1R3B, PPP1R42, PPP2R5C, PPP2R5D, PPP3CA, PPP3CB, PPP5C, PPP6R1, PRC1, PRDX4, PREP, PRG3, PRICKLE2, PRKAR2B, PRKG2, PRKN, PRKX, PRM1, PRODH2, PROM2, PRPF3, PRR13, PRSS2, PSD4, PSMA1, PSMA3, PSMA6, PSMD11, PSMD8, PSORS1C2, PTGS1, PTH1R, PTPRC, PTPRK, PTPRS, PTRH1, PVR, PWP1, QRFPR, RAB11FIP4, RAB11FIP5, RAB14, RAB19, RAB22A, RAB34, RAB38, RAB39B, RAB3GAP1, RAD21, RAD50, RAD51D, RAD52, RAE1, RANBP3L, RAP1A, RAP1GAP, RARG, RARS1, RARS2, RASAL1, RAVER2, RBBP7, RBL2, RBM10, RBM12B, RBM19, RBM24, RBM28, RBM41, RBM42, RBPMS2, RCBTB2, RCHY1, RCOR1, RDH14, RDH5, RECQL, REG3G, REV3L, RFESD, RFLNA, RFPL4A, RGS1, RGS10, RGS16, RGS17, RHOBTB2, RIC3, RMI1, RNASEH2C, RNASET2, RNF11, RNF111, RNF125, RNF133, RNF145, RNF167, RORA, RORC, RPF2, RPGR, RPGRIP1, RPL12, RPL29, RPL38, RPRML, RPS15, RPS4X, RPS6KA1, RPS6KA5, RPSA, RRAD, RS1, RSPRY1, RSRC1, RTL3, RUNDC3A, RUSC2, SACM1L, SAE1, SCAMP1, SCCPDH, SCGB3A1, SCML4, SCN2B, SCOC, SDC1, SDHB, SDSL, SEC61G, SEL1L2, SELPLG, SERF1A, SETD5, SETD6, SFI1, SFTPD, SGCG, SGCZ, SGO1, SH3BP2, SH3RF1, SH3YL1, SHANK3, SHC3, SHPRH, SHQ1, SHROOM3, SIDT2, SIGMAR1, SKIL, SLC11A2, SLC12A2, SLC16A3, SLC24A2, SLC24A5, SLC25A14, SLC25A15, SLC25A53, SLC29A2, SLC2A1, SLC2A3, SLC30A5, SLC33A2, SLC35B3, SLC35C1, SLC35E1, SLC37A1, SLC39A10, SLC44A2, SLC52A1, SLC6A13, SLC6A9, SLCO1C1, SLCO2B1, SLU7, SMAD5, SMARCA2, SMPD1, SMU1, SMYD3, SNAI3, SNAP25, SNAPC3, SNAPC5, SNX10, SNX15, SNX19, SORBS2, SOX12, SOX9, SPAG11B, SPARC, SPARCL1, SPATA16, SPATA3, SPC25, SPINK2, SPP1, SQSTM1, SREK1, SRGN, SRL, SRP72, SRPK2, SRPK3, SRSF1, SRSF10, SRSF2, SRSF3, SS18L1, ST6GALNAC4, ST6GALNAC6, ST7, STAT4, STK24, STK35, STK36, STX6, SUGCT, SULT1C2, SUV39H2, SWAP70, SYNCRIP, SYNGR4, SYNM, SYT12, SYT16, SYT7, SYT8, SYTL2, SYTL3, TACC2, TACO1, TAF12, TANK, TAX1BP1, TAX1BP3, TBC1D10B, TBC1D16, TBC1D17, TBC1D5, TBX15, TCEA3, TCF7, TCL1A, TEDDM1, TERF2IP, TESK1, TFDP1, TFPT, TFRC, TGFBR2, THAP4, THBD, THBS4, THNSL1, THRSP, THUMPD1, THUMPD3, THY1, TIAL1, TIAM1, TIMM13, TK1, TLE4, TLK1, TLN2, TLR3, TLX2, TM9SF2, TMEM186, TMEM25, TMEM270, TMEM62, TNFAIP2, TNFRSF11B, TNFSF10, TNFSF14, TNFSF18, TNIP1, TNNT1, TNP2, TNS4, TOE1, TOP1MT, TOR1A, TPI1, TRA2A, TRIM25, TRIM31, TRIM41, TRIM68, TRIOBP, TRIP4, TRMU, TRPC4, TRPM5, TRPV5, TRUB1, TRUB2, TSC1, TSKS, TSPAN33, TTC12, TTC22, TTC24, TTL, TTLL10, TUBB, TUSC1, TUT7, TXNDC17, U2AF2, UACA, UBAC2, UBE2G1, UBE2I, UBQLN1, UBR7, UGDH, UGT2A2, UMOD, UNC5CL, UPF1, UPF2, USP26, USP3, USP38, USP4, USP9X, UTS2B, UXS1, VAMP3, VAMP5, VARS2, VBP1, VDAC3, VKORC1, VPS16, VSX2, VWA1, VWA3A, VWA5A, WARS2, WDR72, WIPF2, WNK1, WNT16, WNT3A, WNT8A, YIF1B, ZBED4, ZBP1, ZBTB33, ZBTB7B, ZBTB9, ZC2HC1A, ZC3H7A, ZC4H2, ZCCHC3, ZCCHC8, ZDHHC17, ZDHHC23, ZFAND6, ZFP41, ZFP82, ZFTRAF1, ZFX, ZMAT2, ZMAT5, ZMPSTE24, ZMYND11, ZNF18, ZNF318, ZSCAN21
